Paper: PMC8277874 (part 2 of 3)
Gene lists read by software from the paper's tables and supplementary files (Rummagene). Names were converted to human gene symbols, whatever the organism studied; row order is not kept.

Column: 41598_2021_93904_MOESM5_ESM.xlsx-PA_1-cell_vs_MII-NAME
Caption: Supplementary Table S6
Genes (756): CSDE1, BCAS1, VPS13C, FOXO4, SATB1, CDK2AP2, CDC25B, FOXN3, MYL12A, RPL7A, ING3, ITGB1BP1, TAFA2, GBE1, STK35, SP3, NUP133, ZNF624, ANXA11, NUTF2, PMAIP1, KLHL14, RBBP5, ATP23, MAGT1, ERCC6, CHRNE, TLE2, GCDH, CBFB, ALKBH5, VCPIP1, TMED4, COPS8, MB21D2, PGBD5, SLC25A20, COX8A, RMDN2, CNBP, SLC1A4, RNF139, STMN1, SPCS3, USP25, DBX2, TOMM70, SFMBT1, ZNF366, MED30, CRYBG3, KCTD16, SLC10A7, REPS1, MKRN1, HMG20B, RSRP1, BRI3BP, TMX4, CDKL3, TMCO6, TULP3, PTPN11, VMAC, RAPGEF2, PRDX2, NFIL3, TSPAN31, NVL, RAN, PSME3IP1, CCNK, ITPK1, BTF3, MFAP2, ACTL8, MDM2, BCL7A, SNRPA, CDH8, RANBP9, ZAR1L, ATP8A1, TPRA1, BLTP1, GATB, RBPJ, CDV3, RPN2, RPLP0, ARFGAP2, RND1, TCF3, KMT5B, DDA1, ANKFY1, LRRCC1, PDE6D, DCTPP1, UNC13C, ANKDD1B, EBAG9, DPAGT1, DNAJC13, RFESD, SCML4, TMEM209, SLC38A8, NDUFA9, POLR1E, NOD1, DDR2, MAP4K4, CS, ZNF317, CLHC1, ARL14EPL, SKOR1, HAUS1, PGGT1B, DPY19L1, RMDN3, AVEN, EGFL8, TOPBP1, YIPF2, DDX3X, CCDC43, EEF1A1, SETDB1, AHSA1, TMED10, TRAIP, SHPRH, CDIPT, CDK4, RPS6KA3, SLC75A1, DENND1C, MICU2, GHR, ZNF451, GAPDH, MOS, TRAK2, SUPV3L1, RP2, SHOX2, GABARAPL2, ETV5, UPF1, TBCB, PKIG, PTPN1, GPD1L, SLC38A9, RPL7, ERLIN2, EFNA5, BDH1, NSD1, EEIG2, MRPL18, KPNA7, ASF1B, PNPT1, TRIM50, NPM2, AURKC, FCHO1, AKIRIN1, DNAH9, ANKRD52, NARS1, NAV3, ALDOC, EXTL2, MTPN, SESTD1, PAX6, PLRG1, AQP6, PSPH, GIPC2, MSH4, ZHX3, RFC3, RLBP1, SCN9A, POP5, MRPL43, WDR43, PRPF3, H1-8, ZNF367, TIMM22, TOPORS, TMEM214, CYB561D2, USP47, OTX2, NR1H2, PYGB, USP2, GNAZ, PIGH, VWA7, HERC1, TGS1, ATR, ANO8, ARL2BP, SENP1, MRPS10, GGPS1, SOS1, ARHGEF3, SLC5A8, NUP155, CRLS1, SPRYD3, MTHFD1, ATXN1L, SCAF4, SEPTIN11, ZNF711, DIP2C, ZFAND6, NOP56, MCM3, TSTD2, DPF2, QTMAN, HMCN1, THPO, RBM47, REXO2, GTPBP1, SBF2, PSMD1, DYRK1A, SFXN2, ERGIC2, AKR1A1, PNP, BMP15, TVP23C, SGF29, COX7A2L, PMPCB, CYP51A1, TRIM8, SH2B1, ZFP36L1, IL13RA1, TOMM34, PRR14, DHX16, VWA5A, MAP4K5, MMRN1, NOL4, CDCA3, ATP13A3, KLHDC1, MLLT10, PAWR, RPL7L1, MPZL1, PARK7, RAB15, CD247, FGD1, ROBO2, OSBPL8, PRELID3A, NAA25, SLITRK6, MAMDC2, NUDCD1, CPLANE1, ZCCHC17, LAMC1, DNAJC1, VLDLR, PPIP5K2, SRSF2, SYCE2, STPG4, NEK7, COG6, SPRED2, TBC1D20, DHODH, PLCG2, SRPK1, EIF3J, PPP1R8, OSBPL11, RNF145, SALL4, PTBP2, HIPK1, HIF1A, ANKRD6, PRICKLE1, NAGK, MRPL11, HSPE1, ZNF710, GCLM, MELTF, LCA5, MED24, LGALSL, DAB2IP, VPS37A, UBAP2L, JMJD6, GNPNAT1, LZTFL1, WAPL, ERI2, EPHA7, BRD7, RGS16, STK10, SLC2A12, SLC4A7, CAPS2, DAPP1, INSIG1, TTC28, RPS3, DEDD, ST6GALNAC1, IDH3B, FTSJ1, ARMC10, NCOA1, LYSMD3, ATP6V0A1, COX15, TENT4A, MRPS25, MAP3K20, ENPP1, MEMO1, SCIN, SMARCAL1, GRIA4, MRPL34, ALS2, BIN3, PPAN, ZNF326, MYBPHL, INTS8, UTP11, GATAD2B, YWHAZ, MANEA, PDS5B, GYS1, ASTL, NCALD, ATXN2L, PIM3, TRMO, ANKMY2, LRPPRC, PPIG, SCAND1, WDR36, SCAI, GNAI3, CEP120, UBE4B, AFF1, GABPB1, PSMB2, NPM1, ZNF598, HPS3, SNX31, VXN, HTR2B, ZNF782, CYP7A1, MON2, CRK, ARHGAP29, CDH23, LAMC3, DTX2, AURKB, RPP30, PHC2, CARM1, MED15, CAPZA2, SEC24A, ZNF648, KPNA2, PSMB7, UBB, TBC1D31, SNRPD1, HIGD2A, STT3B, TSPAN13, LYVE1, JAZF1, OSTC, KLF8, DUSP3, PAPOLG, CNTROB, SLC35E1, LTA4H, LRP1B, MIB1, ZNF470, DNAJC15, UBE2A, GAS2L3, DRC9, JKAMP, ZNF532, PRKAB2, FAF1, CERK, ATAD1, STK3, CCDC34, OAZ2, RAB12, FNIP2, LRWD1, ADAM10, RACGAP1, CARNMT1, SLC7A6OS, MAFG, NELFE, APH1B, SEC13, PRKCI, RPL5, TBXA2R, RPL21, GCN1, PARVA, TFG, ARF6, RNF138, NT5DC1, PRMT6, NDFIP2, RALGAPA1, DCBLD1, PHF3, HSPH1, HDGFL2, EIF3H, RACK1, CHAF1B, ZNF84, TPR, XPOT, DYNC2H1, GOLPH3, CCDC126, GLUL, DCLRE1A, PPP2R5A, SARNP, HIPK3, PTP4A2, SKI, AP2M1, TCAIM, TASOR, TMEM123, BRIX1, HBS1L, FOXR1, GSDMB, PINX1, DIPK1A, ZNF646, LATS2, CCDC136, RIMKLA, CHERP, CCNDBP1, SMCHD1, HIF1AN, RIDA, PHLDB3, NDFIP1, HTD2, YIPF6, ELL2, CNP, UMAD1, RHEBL1, GEMIN6, TMED8, INO80D, ISCA2, RAB11B, BUB1, NAPEPLD, ELF1, ARPP21, TUBA1B, CKAP2L, TIMELESS, FBXL5, SLC6A5, REST, SYTL3, TRIM33, PIAS2, NIPSNAP2, TRAPPC3, HADHB, SHMT2, PYGO1, S100A11, ACSL3, ISCU, RNF20, PHF7, BCL2L14, POLR1D, CCDC85C, SERP1, RPGRIP1L, BRF2, ARL6IP1, FTL, PCM1, DPY19L2, MT-ND6, AKAP8, ZNF449, TRAPPC8, TBCK, FGF1, COG4, UHRF2, RIF1, NADK2, DENND4C, RTF2, DGUOK, ASAH1, ISL1, H1-3, BUB3, CIAO1, EIF4E, TMED5, MMP27, ZIC1, SEPTIN3, STYX, CARF, ARL5B, YPEL1, MEX3C, UBR5, UCHL1, RBM12B, KRAS, ING5, SEMA4D, ACER3, ABHD12, CLPX, NRDC, NR2C2AP, CHST7, CMTM4, UST, RIC8B, RFXANK, TLE3, PIK3C2A, CNNM2, HMBS, PFDN1, RAD18, HNRNPM, EPS15, AGO2, STAU1, ELOVL1, MYNN, ZBTB11, RAB29, TSPAN14, BLOC1S2, SLC15A4, TBC1D12, EML4, DTD2, TWNK, NR2C1, GOLGA7, CHAC1, CFL1, PTP4A1, ARHGAP22, MED8, MAN1A1, DNAJA2, SDHB, PGAM5, STAT5A, ZNF382, SNX19, TMEM131, ZNF23, DSG1, PSMA5, ATG2B, CASP8AP2, KDSR, TIAM1, SCYL2, BAZ1A, ASB11, ELP1, CIAO2B, ZNF239, NGLY1, STEEP1, B3GNT4, FAM133A, ITCH, YAP1, ZBTB47, PDIA3, GPHN, PRPS1, FAXDC2, ZWILCH, KDELR2, ASZ1, LTN1, TMEM200C, FAM216A, SRPX, EDEM3, SCLT1, DNAL4, SYPL1, TRIB3, EIF1, MRPS14, NCAPG, UGGT2, UBE3D, THAP11, CSNK1D, AFTPH, TMEM161B, CEP112, FHAD1, SLC9B1, FOXK2, FABP3, ZCCHC9, PCNP, SPON1, MID1, SAP18, BRD1, PPP1R15B, RAE1, ASPHD2, BIRC6, HSPB1, TRMT112, ZNF26, CDON, CNN3, RO60, LDHC, SMARCA5, EXOC2, TMEM242, RAB8A, RNF157, PAPSS1, SCAMP1, MANBA, RWDD1, PDE5A, PMS2, ZMAT1, EDIL3, NAA35, TOGARAM1, TM2D1, RBM44, FKBP6, TCP11L2, IGF2BP3, ICA1L, ASCC1, TOMM7, BAG4, CFAP96, MRPL58, TRIM36, KLF5, GTF3C4, MIER3, FICD, NDUFS2, MTSS1, ATG5, POLR2C, CP, ARPC4, SMS, UCK2, RIOK1, RIPK1, IMMT, IVNS1ABP, GIMAP8, TNN, CMAS, DIAPH3, ADGRV1, IER3, TCP11, KCNN3, AXDND1, KIF18A, MYCBPAP, MAPK6, RNGTT, STAT3, RIPK2, SP1, GOSR1, THAP6, PPIL2, BAIAP2, PLEKHM1

Column: 41598_2021_93904_MOESM5_ESM.xlsx-PA_2-cell_vs_PA_1-cell-NAME
Caption: Supplementary Table S6
Genes (338): TBC1D1, DEGS1, PACRGL, VPS25, TSPAN1, LRRC1, SH3GL1, KLHDC1, VMAC, USP13, METTL1, NTPCR, MOB1B, ZKSCAN1, SETD1A, TMOD2, CNOT3, TMEM45A, FAR1, RMP64, GPX8, FBXL4, GABRA4, PRMT6, EIF4EBP1, TRMT13, METTL3, ZNF189, RDH13, ALDOC, FMO5, THNSL1, GPATCH1, PP2D1, NEK4, STIP1, ASB8, POLK, KIAA1958, CAB39L, SLC1A2, LATS2, GCNT3, GIPC2, ANAPC16, DPY19L1, PTGER2, MMAA, GPSM2, FZD6, BPHL, GPAT3, ZNF461, SHMT2, PANK2, CYCS, RAB15, SHROOM2, USP22, PLA2G4D, NOC3L, SLC48A1, TAF6, RAB8A, RRAGD, FANCD2, ATF6B, BMP6, TSPAN31, VLDLR, SCRN3, POLR3B, IFNLR1, UCK2, KIZ, SPCS1, BAZ2B, SRSF4, CARF, ATP2B4, MICAL2, ZNF555, HAUS6, ZNF385B, CCT7, PLCL2, PHLDB3, DAZAP1, NEK11, PLCG1, ACKR2, POP7, SIRT6, PLTP, SAFB2, DHX9, TULP3, UBE2Q1, BRPF3, PLEKHD1, ITPRIPL1, CELF5, GMEB1, TRIM13, SERPINE2, AP4M1, TMEM200C, MLLT1, CCDC191, MANEAL, TMEM252, EXOSC5, GNAZ, CLUL1, DHRS7, ANO3, TRIM77, LETM1, SLC9C2, TRAIP, KIAA1217, LY75, COQ2, ATG3, GCFC2, RETSAT, POLN, NOL9, DLG2, ITPR3, INTS8, NEDD4, LAMA3, ABHD10, PFKM, CENPT, MLLT3, NMI, GLS2, TMEM38B, MAP3K20, IRS1, CDK17, MTMR14, CHCHD3, MACROD2, FGL2, CDC42EP3, PPP1R12B, TM2D2, NT5DC1, SULF2, COX5A, TMC7, GLYR1, MRPL58, USP28, NAV2, UVRAG, GAP43, HDAC3, TMEM183A, RPS3A, SSR2, WSB1, TRIM24, MYCBPAP, BUB1, MED20, FHAD1, COX18, SERINC5, EMC4, IPO5, ID4, DPAGT1, TRIM39, SPRYD3, NAA20, CCNDBP1, RIMKLA, SKA2, TKT, EPB41L4B, PCCA, CTTNBP2NL, DCAF5, MEIOC, ABCF3, ITGB6, PSMD6, KCNIP4, ZNF800, SNX19, NBN, ATRN, COLGALT1, BLOC1S2, KIF5C, PIGW, FRZB, MT-ND1, CCDC77, TMX3, TMEM65, SPCS3, POP5, ADAD1, B3GNT2, JCHAIN, DCBLD2, LRRC28, VEZT, PRPF39, DPH5, TADA1, SACK1D, LITAF, OSGEPL1, DPCD, TMEM50A, AGK, RUNX1T1, ILKAP, SLC38A8, PDE6D, EGFL8, MZB1, MID1, MED30, CLHC1, CTDP1, CSNK1D, NDUFA9, ADD1, DBF4B, GATA3, SUPT4H1, SLC75A1, CCDC82, LDHA, LRRC39, CMBL, FURIN, NAGPA, HHLA2, CCDC28A, SLC15A1, RAB5A, SSBP3, MCEE, THPO, FBXO7, RPS6KL1, DNAJC14, OLA1, PRXL2A, WDR59, RAVER2, ERP29, CCDC60, VPS11, ACOT9, SNRPA, ZMAT3, CDKL3, C8orf34, PTCD3, PRKD2, PDSS1, MFSD11, ARL13B, TRIT1, AQP6, SPEN, MSL2, DNAH5, KLHL14, TYW3, TRIM68, PBX2, MFAP3L, SYN3, BKGD, ANKRD33B, ZC3H7A, PHC2, ACSM4, NEK2, UGGT2, BMAL2, SPOP, OSBP, XPNPEP3, TIMP4, NELFE, SPON1, PPCS, TMEM237, SERPINE3, TYW5, PPP2R5D, CHST7, PGM2, GCLM, DGKG, MRPS24, EXD1, COG4, CDH8, TIMM29, SYT16, PDP2, LLPH, YWHAQ, EP400, NID1, SRFBP1, PUS7L, MRI1, GPHN, PIK3IP1, PDE12, EXOSC3, COMMD3, RPP25L, GTF3C3, PSMB7, TIMM22, KATNAL2, EFHC1, CP, ZFP36, ZBTB48, CMTR1, ANKH, PDCL, SUOX

Column: 41598_2021_93904_MOESM5_ESM.xlsx-PA_4-cell_vs_PA_2-cell-NAME
Caption: Supplementary Table S6
Genes (1175): MYCN, FAM217B, RAB34, FOXM1, PI4KB, TTC1, OSBPL6, ATF4, YWHAB, MT-ND3, HELZ2, FCHO2, HNRNPDL, SAMD12, KIAA1217, ANKRD33B, PRDM2, SH3GL2, CDK1, DPPA5, COX6A1, MIB1, ZNF317, KMT2E, ARID4A, SLC37A4, MYL12A, MT-ND1, MSRB1, IFT38, HYPK, NIPBL, ARID1A, AICDA, MED1, TPT1, SCNM1, PHKB, GSPT1, ACSBG1, C6orf62, GPR155, SSX2IP, RPS28, NOLC1, DYRK1A, SLC31A1, PTPN1, NCK1, MYNN, TRIML2, ENTPD5, STOML2, PREPL, SUPT5H, RABGAP1, TBC1D5, UHMK1, PLK4, PRELID1, HDDC2, SNX22, WSB1, METTL5, MTX2, CEBPZ, CLHC1, SNAPC2, GRK3, OSBP, SNU13, SALL4, COBLL1, ATP5MK, TNPO1, TRMT5, MTFR1L, AEBP2, CALR, DNMT1, PPP4R3A, TLN1, TRIB1, GGPS1, SYNCRIP, SORD, C3orf49, CDC40, SYNJ2BP, LPCAT3, PCNP, FEM1B, PRKAR1A, APBB2, EHBP1, SERBP1, SMARCA5, BUD23, ZNF449, GABPA, KLHL15, ABTB3, RNMT, TMEM70, VMA22, UBE2E3, MAGI3, MTA3, EXOSC10, E2F3, WDR83OS, SLITRK6, CSRNP1, STK35, CATSPERB, RBM8A, ETV5, ECT2L, DDX20, RAB1A, ZBTB43, FANCD2, CBLB, KLHL32, CCDC28A, QNG1, MRPS11, DDX39B, SNIP1, ACSL4, ARID4B, PDP2, KANK1, MCM10, NRAS, LHFPL3, CNP, DDX5, MRPL49, NOC3L, KLK12, PNKD, CFAP251, CHAF1B, RPAIN, MAP9, RACK1, EIF3M, PRUNE1, LUZP1, SWSAP1, JPH1, MT-ATP8, ORC2, ARFGEF1, AAMP, BIRC3, CDC42SE2, GTF2A1, EEF1B2, PIP4P2, HPRT1, SKIL, SRSF2, PQBP1, IFRD1, YOD1, KLHL24, CLK1, DORIP1, BAG3, C19orf53, KLF4, EDEM1, NDUFB10, PHTF2, NAA60, MFSD2A, IPO5, LYAR, PMPCB, SFPQ, SKAP2, ACTR2, SYTL4, RAD1, EIF3G, POLR2M, RPS13, ABCF1, KHDRBS1, PLCG1, KDM5B, TMCO1, TAF1B, MIGA1, SPRED2, CLSPN, HCN3, ETF1, LRGUK, CDC26, EIF1, MTMR3, SON, VPS29, CLDN1, GSK3B, MCAT, CRKL, EED, CENPF, STPG4, DCTPP1, PIK3CD, DROSHA, SYT11, CCNB1, KIAA1191, PGK1, PLBD2, PFKM, CALCOCO2, DDX52, ZAP70, TTC33, EIF4G2, MCM3, CFAP20, RNF19A, ZNF2, RNFT1, NUP214, RLIM, DNAJB9, NUP153, LSG1, SOCS4, SUPT6H, PAX6, SNX14, UBB, CWC15, GMPR2, ENAH, CALM1, TMSB10, SP1, ANAPC7, C14orf119, PGM2, BID, CREB3L3, SLC5A6, PACSIN2, CTCF, LMAN2, ME2, SNX16, ZNHIT3, ADGRG2, UACA, PPP2R2A, LPIN2, IL1RAP, CLK3, BMPR1B, HYAL2, PPM1F, GADD45B, HUWE1, UPF1, USP1, UCK2, CLDN7, PSMB7, NUP133, CFAP44, RALGAPA1, FXR1, BABAM1, NKAPL, DCUN1D3, EIF1AD, CSNK1A1, GNAO1, CHPT1, ZSCAN31, FNBP1L, ELOVL4, DLC1, MT-ND6, MKRN1, RNF7, EIF4A1, ZFAND6, ZNF567, MFN1, BTG3, ING3, CSTF1, ZNF106, SH3TC2, SLC17A7, ARL5B, IPPK, RNGTT, ZNF622, MEX3C, CKS2, NBAS, GDF3, NAALAD2, MARCHF5, TRIM46, CASD1, PSME3IP1, SNAPIN, POLB, CUL4B, JAK1, FGF6, RCL1, SEPTIN1, SDC2, ERBIN, KIF2A, LSM5, RNF17, RBM23, TTC39A, DCUN1D5, ITM2B, SRSF11, SMC2, ILF2, DEGS1, SLC39A8, RETSAT, ZNF296, PRRC2C, SRRM2, CAB39, LYPLA1, RASGRP3, SRRM1, ERLEC1, RASSF4, MRPL20, RNF180, ZDHHC21, CHODL, SWT1, DDX17, DPP8, MTDH, SLC34A2, PPT2, SPI1, PRR13, NUFIP2, GABRA4, AGO2, NSUN5, PIGG, ZNF804B, FOXN3, GAREM1, SSB, PANK2, RORB, AFF1, COX5A, TAF1D, NEDD4, BRIX1, LIN9, RPS21, MDM2, SARNP, NRXN3, ENOSF1, CNDP1, PTBP3, THUMPD3, NINL, SAT1, MFSD6, GNAI3, RPL28, TCEANC2, KRTCAP2, HNRNPA2B1, TAF4B, IL12RB2, CNOT1, KCMF1, PWWP2A, WDR76, CHD9, SEPTIN2, GABRR2, PPIG, ELL2, SEC61A1, LMNB2, TBCK, SEC11A, ZMYND15, TDRP, KITLG, SMC1B, PEX5L, TUBA8, BNIP2, ANLN, ZBTB11, FFAR4, SRGAP1, ALMS1, EBAG9, ARHGAP18, LBX1, SUGT1, GPSM2, SRSF1, TEX9, POLR1F, TSPAN3, VLDLR, RBM48, DDX24, JCAD, DKKL1, ZBTB10, PABPC5, LYPLA2, SEMA4B, PNN, SLC10A1, ODAD4, MT-CO3, SLC7A2, EIF3J, KCNN2, GPD1L, HSPBP1, CCNJ, SPCS3, GIT1, SBNO1, CCDC136, USP34, CDC45, NEDD8, MRPL51, ETNK1, MAT2A, KPNA2, NBR1, MT-CYB, MTUS1, IKBKB, SRSF4, DHX40, STRN4, SALL2, RAB3IL1, RPL37, DNAH11, COG1, ICE2, GNB5, SUPT20H, LUC7L3, PAICS, TAOK1, MT-CO1, LAPTM4B, SETDB1, ACTR8, PANK3, SHOC2, TFAP2C, CYTH2, FAXDC2, AHSA1, TRAPPC13, COX6A2, NAT9, SCML2, PLOD2, EWSR1, DNAJC7, TAB2, CPLANE1, NDUFA1, SNRPF, NOSIP, GCG, TBC1D12, PMFBP1, YTHDF3, RMND5B, CD164, TOPBP1, COQ2, PCNX1, EP300, TOP2B, MSL2, NASP, TRAF4, SOS2, OS9, SRSF3, KRR1, PUS7L, ARL6, PCDH17, SCAMP3, UTP18, QARS1, AIRIM, CSDE1, SLC16A2, NUTF2, LRRC42, SYCN, RPL27, VPS50, KPNA7, ZNF473, VEGFA, CHEK2, RGS22, TOMM7, FYB1, LCA5, RPS16, SNRPC, CNOT3, TMEM87A, PRKD3, MED14, ESF1, MAP1A, PLXDC2, FMNL2, IFT20, WASL, TMCO6, NID1, SRSF6, REV3L, FAM32A, ZSWIM1, COX8A, INTS14, UBL5, BPTF, RHOA, CHRNA7, ARHGEF6, TSPAN31, BLMH, COX7C, PSIP1, SMURF2, LGR5, SENP8, C1orf52, ACTMAP, ZFYVE16, STXBP3, TMX3, KCTD9, FAM76A, FBL, URM1, LRRC8D, TMEM106A, HAUS2, RPS20, DCPH1, SPG11, DNAJC13, SENP6, SLC6A20, TRAM1, RBM6, PPP3CB, LSM7, UPF3B, KANSL2, KLF3, FTL, ZNF207, ABI1, ATL2, UBE3A, SPCS2, CDC27, DEDD, SREK1, DIAPH3, ASB8, ELMO2, CDH3, CASTOR1, IP6K1, STK26, MAP4K4, DCBLD1, WAC, GORASP2, RNF10, PHLDB3, ZBTB18, SAP18, GYS1, IARS2, ZNF148, IFI30, LONRF2, ACACA, CBX5, HNRNPH1, TM7SF3, KCNK10, SLC25A16, SLC16A9, AP3B1, COX10, UNG, AHI1, ZP4, NOA1, TRAPPC4, AKAP8, ETNPPL, RAD18, MFF, RIOK3, TOB2, HELB, USP24, SNRNP35, UNC13C, MFSD11, HAUS7, TINF2, RPS5, LRWD1, MFAP1, EIF3H, RPL15, SKA2, ULBP1, PITRM1, R3HDM1, CCDC142, NONO, RBBP7, RMP64, TRMT13, USP3, ZRANB2, MT-ND5, PLEKHM3, ABCG4, PPP4R2, CTDNEP1, FILIP1L, RHBDD1, RALGPS2, PCBP2, SKP2, TRIM24, PIM1, ATP6V0A1, GOT2, LAMTOR5, CCDC18, NCOA3, BRD4, AMPD1, GOLGA3, SIN3A, AZIN1, CBL, SART3, EPC2, NUB1, ARHGAP29, RPL35, PPFIA2, UGT8, SMAD3, R3HDM4, TMEM123, FBXO30, PLEKHG1, CRNKL1, RBM25, DLX6, EGFLAM, NDUFB2, C3orf70, NR1I2, RANBP10, SLC35B2, UAP1, UFD1, GATA6, SGO2, CLDN8, GPBP1, FNBP1, GMEB1, HELLS, SUSD6, DNAJC14, PRMT1, BLOC1S2, VWA8, SETD2, ZFC3H1, PCYOX1, PHTF1, MB21D2, LENG1, ZNF532, CHTOP, GNS, TMPRSS15, UBAP2L, TMEM50B, KDELR3, MIER1, TFRC, RC3H1, TMEM97, ESRRG, RFESD, PTP4A2, ROCK1, PLPBP, BLM, XKR8, PLPPR3, EXOSC3, MTMR2, RHNO1, UGP2, MID1, RAD51C, MMP3, FZD6, EIF5B, EIF1AX, ATL3, MCM7, DNAAF4, ZNF354B, TAX1BP1, RNF128, PURG, RMND5A, FBXW8, AKAP11, MAML1, TENT5C, PSMA6, RSL24D1, PAK2, PAPOLG, OAZ1, MTSS1, PIP5K1A, P2RY11, PHYKPL, FUBP1, IGF2R, PTMA, SEPTIN11, RAP1B, EXOSC1, PROP1, PADI6, COP1, POLR2E, S100A1, TMEM47, CPEB4, VCF1, DENND4C, FAM216A, POLR1E, VCP, ADAM10, SELENOS, IQGAP2, SRPK2, RPL17-C18orf32, GABPB1, RRP36, SCRN3, TMEM65, MTFR2, PRR14L, NOP10, NDUFA6, ZNF146, PCCA, CDK12, MT-CO2, DDX39A, ZNF664, MINDY3, TNFAIP8, MCUB, APOBEC1, FNBP4, SAFB2, TSLIG1, GET3, CENPE, AASDH, TRPM7, ASTN1, C9orf78, CDK5RAP3, DST, OTUD4, PCM1, TYMS, SORL1, INTS9, FANCF, MEP1B, GOSR1, ZMAT1, PAXBP1, CCT8, HENMT1, SSH1, STIP1, YPEL5, RHOBTB1, ATP2B4, NR5A2, RPS15A, HPF1, SLC30A9, DDAH1, CTBS, XPO1, HERC5, NOVA1, KANSL1L, ZNF140, ACSM3, GFOD1, PCGF5, C1QBP, CDV3, DBX1, ELOA, DNAJB1, BIRC6, PRDX3, KLHL18, ZFP36L2, SYCP3, COX7A2L, EMG1, GFER, HERPUD2, RBM19, MCL1, FLAD1, CHMP5, CYB5B, RAB11A, H3-3A, MANF, SERAC1, WNK1, BAZ2A, CSPP1, SRPK1, TFAM, BIRC5, NUP58, ZYG11B, PPP2R1B, ZNF654, MT-ND4, UBE4A, DDX3X, PAPSS1, KLF17, HYCC2, ATP11B, TTC14, MAD2L1, TOMM20, CTSB, EPB41, ZNF322, DNAH5, HK2, PRDX6, FKBP3, TMEM263, WDR3, TPRA1, CASS4, BRDT, PPP1R12A, SNX17, SIRT1, ODC1, ARL6IP6, DIAPH2, MIS12, CAND1, NANOG, ZNF462, STX12, PDCD10, ATG5, ILF3, PELO, SLC9B1, SDS, MCTP1, SUZ12, FOXR1, RPS11, AP1S2, HSPE1, COX5B, ANKRD12, EAF1, UMPS, KIAA0408, ZNF800, CUL2, POGZ, METTL6, SYF2, SLC6A8, PTBP1, ANXA7, GORAB, PDCD11, RFC1, DENR, SMC4, CCNT1, ENPP4, RSRC2, TRNAU1AP, SNRK, CCAR1, MED16, NCBP1, CLCN3, NFYA, SNRPB, MMGT1, ZNRD2, B3GNT2, TIAM1, TXNRD1, BZW1, CD28, RBMS2, TBL1XR1, DIDO1, PCIF1, TMEM232, LRP2, DHX15, FLOT1, JAZF1, TEX14, HBP1, SF3B3, IGF2BP3, ACOT13, PDCL, PHF6, ARPC1B, FOXN2, BTF3, SUPT4H1, MT-ND4L, CCDC88A, ATXN2, BCAP31, YJU2, PDIA3, KIF15, REC114, OMA1, MGAT4A, PPARGC1A, DCAF5, CPEB2, USP7, ZP3, EBF1, MACO1, RICTOR, NNT, ACKR4, DYNLL1, TTYH2, RUSC2, KPNA4, RTN4, SPAG9, USP16, NCKAP1, YWHAH, TAC1, LRRC4C, TMBIM6, EFCAB14, ITGB5, ZNF639, VEZF1, CTSV, CRYZ, ZNF648, PITX2, HSP90AB1, H1-8, MLLT11, SMAD5, PNRC1, GLCE, TET1, TMED8, CAPN1, SLC16A12, CRK, FBXO33, ZNF514, NDUFAF7, TIAL1, COL14A1, RBM15B, GRIP2, LAPTM4A, MRPL40, ADAT1, SYTL3, NUP42, SETX, PPIB, HEY2, ARPC4, ZCRB1, SSBP3, NDNF, BCLAF1, PTPN12, INTS10, CLOCK, RBM39, FEM1C, HSPA8, IER3, ENY2, MT-ND2, DUSP16, SEPTIN7, TRIP12, DCP2, CRYBG1, LRCH1, ANXA5, DCTD, TMOD2, ALG3, CHD1, AHCTF1, NOP58, YAP1, NARS2, SF3B1, RPLP2, CCDC73, ZCCHC14, IPO8, FGFR1OP2, NIN, GALNT1, METTL18, PNP, NDUFS1, TPCN1, PRPF38A, LSM14B, ZFHX2, RNF20, CPSF6, FSD1L, COQ10B, MT-ATP6, TECTA, CARMIL1, ZYX, OSER1, RSRP1, UVRAG, TIMM17A, MAP3K20, MKNK1, RPS17, H2AZ1, RHEB, MBNL3, CNNM2, CCDC186, EPHX3, RBM3, CDCA3, ZFAND2A, SFXN4, BMP15, EFNA5, KDM1A, BECN2, TAF6, UHRF2, NDUFA2, OSGEPL1, BCAS1, XPNPEP3, DSTN, HNRNPA1, STX3, SLC4A4, TENM2, EPB41L3, NR2F1, IL17RB, ZFR, NFE2L2, TMEM164, OSTM1, TMEM243, STAG2, ERCC6L, NFXL1, KLF7, BUD31, YLPM1, XPA, BOD1L1, PHF3, USP46, KLF10, PABPC1, MOB1A, TIPE1, IDH3A, SAMD4A, KCTD2, MYL1

Column: 41598_2021_93904_MOESM5_ESM.xlsx-PA_8-cell_vs_PA_4-cell-NAME
Caption: Supplementary Table S6
Genes (1120): URI1, RHEB, PGM2, WASL, NDE1, CCDC50, PAXBP1, ADAM19, SHQ1, ZSWIM3, HMCN1, SIPA1L1, HELLS, SYCN, CNTROB, SAR1A, TKTL1, GPR151, ICA1L, HSD17B4, ADGRA3, FBXL17, INPP1, TOMM34, WDR83OS, CDC25C, NR6A1, TRAPPC8, PPP2R3C, KIF15, STOML2, RNF111, EBNA1BP2, TADA2A, PPM1D, KIDINS220, ZNF639, OS9, MRPS18C, SMARCC1, PCNX4, ACACA, FARP1, BRMS1L, RAD54L2, CDCA2, GTF2H3, DEPDC1, MB21D2, CCDC171, NDUFS4, GPR137B, ITSN2, CTDNEP1, RNF34, SLC35E1, KCTD2, TRPC4, PCDH17, ZNF451, CHST3, RPS27L, BID, MYEF2, ARMCX1, TAF3, MTMR10, TMEM106A, FREM2, TAPT1, FAM3C, LHX8, NSUN7, POLE4, RFESD, SCIN, TICRR, ZNF664, ELAVL1, KIAA1191, BCLAF3, MCM4, GDNF, ZFP36L1, MIS18A, POU5F1, GLG1, CLCN3, SPAG9, DKKL1, UBR5, PPP1R10, GOSR1, BCL9, ZC3H14, RAB3GAP2, BMP15, KMT2A, FUNDC1, HP1BP3, BBOX1, LUZP1, JPH1, ZFHX3, ESYT1, DEUP1, SVOPL, VMP1, TMEM126B, NT5E, RAB3GAP1, ISG20L2, KCNK2, RNF146, ZFC3H1, RGS22, SPRED2, NUP214, CEP76, UXS1, MAPDA, CTBS, PICALM, ENOX1, BPNT2, NFIC, DDHD2, CCDC28A, C3orf49, STAT1, DPPA5, ONECUT2, PCSK5, UHRF1, ZKSCAN8, PIWIL1, DMD, ZFP30, SLC4A4, AKAP11, AKTIP, PRKD3, NDEL1, FBXO5, B3GNT4, CYLD, RDX, TTC21B, TRPM7, VPS72, CCDC3, PRDX2, RIBC2, MITF, GTPBP8, SLC17A1, LIN54, ASNS, TBC1D12, ETNK1, SLC6A4, ZNF462, LATS1, NSMCE4A, TPK1, ZMAT5, MGA, RNGTT, JOSD1, NIPSNAP2, MGARP, GPATCH11, GJB3, LRR1, DORIP1, CPAP, SYT14, RRM2B, ASAP1, SMC6, STK4, COMMD8, SNTN, TRAPPC3, DCAF7, GNB1, QPCTL, NUP107, RPL36AL, SPINK5, DCUN1D3, NCOA1, ZNF287, ESS2, PAICS, ARHGAP18, CDH3, RAP2C, ZNF518A, MSH3, MIB1, ERO1B, ARPC3, PDLIM1, DENND4C, DERL3, CEP152, NXT2, ALX1, EFR3A, NUP153, PALS1, KCTD9, EHF, KLHL11, ATG5, RNPC3, EYA1, SWT1, CASTOR1, MSH6, MEST, EIF4G3, WDR91, SORL1, CENPF, SSBP1, MSH2, TAB2, ORC1, MSH4, HIPK3, UPF2, MXI1, XPA, NFE2L2, USP45, ARL6IP1, PDIA6, CPEB1, ARL1, AZIN1, BPTF, PUS7L, RMC1, GSR, RPL7, NAMPT, ALDH7A1, MAP4K3, SLAIN2, PI4KB, ADH5, COX7A2L, ATP8A2, PRDM4, KANSL1L, GSTM3, ZNF106, DUSP16, ZBTB44, TBC1D5, PRDM5, RCBTB2, TNPO2, PRDX4, TMCO6, NOX4, IZUMO1R, ALYREF, RAB2A, TET1, MPZL2, RAD18, L3MBTL3, STRIP1, SYNJ1, UBFD1, FNBP1L, POC5, RSRC1, ELOVL5, HIBCH, SESN1, ECHDC1, QKI, TOM1L1, GPR161, FAM13C, UBE2D3, GPCPD1, ITPK1, CACNB3, STPG2, ATXN2, METTL24, TRMT10C, MED1, RPS3, STAT5A, NR3C1, GABRB2, ASH2L, HSPD1, ORC4, PNO1, MRPS7, LRWD1, MTA3, TPP2, DSTN, SCAF4, RPL23, SKP2, CKAP2L, AP3B1, RNF214, ITCH, RPS4X, DHX16, DOCK7, RUVBL2, RPL21, ZNF648, BIRC3, SERP1, PUF60, MYH15, MRPS25, FAM120A, TAF9, DCTN4, BACH1, ZYG11B, HECTD1, SHOX2, TOMM20, ASB14, OMA1, NNT, MCAT, ESCO1, PLP2, DAPP1, NUCKS1, KLF7, FNDC3B, MTDH, ABCC5, SLU7, MDN1, TCF7L2, SNIP1, MRPS14, FAT1, NAP1L1, EIF4H, SPAG16, H1-8, WAC, HPF1, PIK3C2A, BTBD7, CNDP1, TVP23C, RNF138, SRM, SLC1A4, RPA3, SLC28A3, LIN9, SUPT16H, UNC13C, ATP6AP2, AMFR, STARD3NL, CDKN2B, SLC7A8, RCAN1, GBF1, PHC3, NDUFA1, FYN, GIGYF2, RNPS1, PBRM1, DCUN1D4, MPP7, FERMT2, DLC1, RPL7L1, LCLAT1, AZIN2, ZNF800, FAM151B, SRPX, LIG3, ZNF37A, LRRC17, MTMR3, PLLP, KDM1A, CEP170, MRPS9, FBXO30, MYO5C, IPPK, TMED8, ARL14EPL, TARDBP, PUS7, ABCF1, CDCA3, EEIG2, ICA1, DUSP1, SLC39A9, WDR3, BCL2L1, THUMPD1, ABHD17C, ANO4, VPS13A, PIAS2, RAB27A, TMEM69, FEM1B, PAQR9, RTRAF, BICD2, GTSF1, ADAM10, FNIP2, EIF2S1, ELAVL2, PURG, NHSL1, SORD, DMXL1, TP53INP1, TMEM50B, ZP4, SEC23IP, ACSL4, BLOC1S2, MRPL18, TSLIG3A, JAZF1, RXYLT1, RALGPS2, MIER1, CDH7, CASS4, SYNRG, VRK2, ZMYND8, SNX7, LIMD2, MRTFA, EPC1, STXBP6, CREB3L3, SGMS2, ADAT1, HEATR5B, ZNF322, CCT8, CHD6, SURF2, LRRN3, CDC123, RALGAPA1, MRPS5, SHLD2, GLUL, CKAP5, MMGT1, MRTFB, E2F3, JAK2, SNX27, CDK13, RPS3A, CTNNB1, TRNAU1AP, ELP1, PRRC1, MEMO1, CSRNP1, SOCS7, FOXN3, FNBP4, KMT5B, WDR19, POLA1, NUP35, PHYHIPL, KPNB1, PRMT1, SF3B4, DST, GHR, SYTL3, MPZL1, FHL1, MACC1, HBEGF, KLHL24, DPY19L4, ESRRG, IBTK, CSNK1G3, USP53, MTFR2, PDIA5, CLIP4, PHF11, EIF3A, RRAGC, CABP7, CERK, PATL1, SNU13, SHTN1, KNTC1, RPL17-C18orf32, BFAR, HABP4, GABRR2, TJP1, ARHGAP5, LRBA, SH3BGRL2, MNS1, EPB41L5, ELP3, PPP2R1B, NAALAD2, STX7, MPHOSPH9, MCM6, CDK12, HYCC1, PHKB, ME2, SDC2, TDRD5, TLCD1, MYO6, ELK4, COBLL1, CDKN2AIP, SUN2, DNAJC19, NECAP1, KPNA7, RRN3, TDRD6, AKAP7, GRIP1, DNAH11, RFC1, CFAP58, RAB11FIP2, DDX49, MTX2, BECN1, AEBP2, ACAD11, NDUFS1, IDE, RWDD2A, PRC1, MYC, BICC1, NOBOX, PABPC1, PCM1, EFHD1, CCDC117, PREPL, UCHL1, IPO8, MANBA, GPR160, UHRF2, FANCB, CENPI, STAT3, PHAF1, GALNT13, GPR107, NRXN1, WDR76, BBS7, XIAP, WASF3, CEP63, TESC, LIPA, MIX23, FAM222B, CEP89, PFKP, OSBPL8, FRS2, HYPK, ANO6, FKBP4, TRMT6, SCCPDH, SUOX, B4GALT3, ECPAS, SMARCD1, CHD7, CASD1, COX11, DAAM1, NAV3, TRIM24, UQCRQ, RNF17, PARP2, SOCS5, UPF1, RIDA, MAX, PSMA6, MFSD11, CHRNA1, ISL1, PAWR, SH3GLB1, COMMD10, MYBPHL, SPON1, DTNBP1, AHSA1, MND1, HNRNPD, EEF1A1, NEXN, GNAO1, GLIS3, BARD1, RGS16, DOP1A, DICER1, RPS18, CLIP1, USP24, ITPRID2, PRPF38A, PLCD4, CHL1, UPF3A, ABRAXAS1, MAPRE2, ADIPOR2, BLTP1, DNMT1, KANK1, ZNF667, FOXR1, TRMT10A, KIF20A, SNRPA1, SCAMP2, CCDC18, PELI1, IRF4, RCL1, MOSPD1, KDM5C, CAP2, SAV1, C2orf69, ABRAXAS2, DDX23, MAP4K4, TUBA8, FUS, RPL29, EWSR1, ZNF436, BRD10, RAB34, VEZT, RIMS2, SIAE, HIGD2A, RPS12, ADAR, SMNDC1, COX17, CBX6, OPA1, FHIP1A, RMP64, GCC2, ANKFY1, HOMER1, CENPS, FTSJ1, SESTD1, ODC1, PRKACB, BRPF3, SF3A3, RUNX1T1, TNKS, FAM133A, GLYATL3, NABP1, PRKAG2, DAB2IP, RHOBTB1, MDM4, RAB22A, PABPC5, NOC3L, RPL31, NASP, SLC34A2, COX4I1, GOLGA4, DNAJC7, TACSTD2, LAMTOR5, MGAM2, ANGPT1, ASTN1, LGMN, KCTD3, CDC40, ATP2B1, CDC5L, ALKBH1, CPNE3, HMG20A, FANCL, GMPS, MAP2K4, IL17RB, INVS, RTTN, DCTPP1, SNX12, YPEL5, ORMDL2, CFAP251, PLCH1, BRD4, TDRD1, NANS, ANKLE2, NOVA1, RAD51AP1, SLC6A20, NF2, WDR12, IPMK, TEAD1, MGAT5B, GAR1, AURKC, DOP1B, FMNL2, JAG1, NKIRAS2, AMPD3, MAPKBP1, SYCP2, EXOC6, C5orf15, EIF3B, UTP15, MED8, PRIMPOL, BTG4, MED14, GNAI1, FGF13, TBXA2R, PSPH, EIF4ENIF1, DCBLD1, SCAMP1, BIRC6, EXTL3, MLLT3, LASP1, ANKRD33B, CEP290, SLC16A2, NDUFA2, ALS2, SLC17A7, PEAK1, RTN4, STK38L, PTPRQ, PAK2, DYM, ZCCHC14, DIP2C, KPNA2, FHIP2A, NLRP9, PLEKHH1, EMC7, CSMD3, CCSAP, NDUFB11, SOX10, TUFM, SNRNP27, CBX5, PRICKLE2, NOL4, TMX1, YJU2, MBNL3, MCL1, PIGB, NOL10, TBC1D8, GLCCI1, PLA2G4A, DDX24, SUMO1, MAP3K13, BLVRB, KLHL32, PRR16, RPL36A-HNRNPH2, F2, NUP50, CRNKL1, RHOT1, EIF4E3, MON1B, THAP1, TSLIG2, PTPRJ, SGO2, ATF6, TNN, KCNN3, UBE2E3, SYT11, QTRT2, HMGN2, ANAPC1, C21orf91, HNRNPM, PDE8A, ITGA10, LSG1, HNRNPH2, CNOT9, PAG1, DHX35, PDLIM5, DNAJC12, BRD7, PSMA8, ARHGAP42, WEE2, NAF1, TMEM248, PCMTD1, ATXN2L, RBIS, ATP5F1C, ITGA6, CACYBP, SENP5, TMED10, EMC4, TRIM36, PELO, UMPS, RALGAPA2, TAF8, TEX14, BET1, NIPA1, SSR4, ARL6IP6, PSMF1, PDE6C, TAF11, ESRP1, MFAP1, PDS5B, ATM, TP63, TRMT10B, RBL2, ACVR1B, CAB39, SLC30A4, RPL4, NFATC3, PPP6C, RSRP1, MTRES1, TIAM1, PSMD4, DLEC1, HCFC2, XKR8, PRR13, EEF1B2, THUMPD3, DLD, GNS, FIG4, STAG2, UBQLN1, ZNF644, PCNX1, TADA3, TMEM242, ORC6, TECTA, STRAP, CHODL, IPO5, FABP5, BCAT1, CDK2AP2, CEP135, TLR8, CSNK2A2, KRAS, CCDC85A, NCF2, HFM1, ATP6V0A2, CNNM2, WNT3, SEPTIN8, ZBTB38, HYAL2, SMARCA2, PPP3CA, NUP133, OAZ2, NCKAP1, NEK9, SLC35B2, SLC6A5, TEX9, GRK3, PSME4, NCOA3, APLP2, TMX4, CDKL5, DNAJC2, SECISBP2L, ATG4A, BCS1L, PGK1, MDGA2, EEF1D, ZNFX1, NELFA, DYNLL2, RIOX2, MEIOC, TENT5C, CCNY, MCUB, PPIB, PPP2CA, CMAS, MKKS, SPRED1, VPS50, HSPA12A, USP38, NUP160, OGT, PPIL4, ABCG4, MED7, IARS2, CDO1, ABCD3, PNPT1, CDC45, GTF2B, TMEM168, SAMD4B, INSIG2, GFOD1, IGF2BP1, COPG2, TBC1D32, NT5C3A, LDHA, SMURF2, SMARCA4, USP40, PIGN, PAPOLA, CEP78, STAR, ABHD3, ETV5, CLPX, ASAH1, INTS6, CHD9, IVNS1ABP, XPO6, FILIP1L, MFSD6, RETSAT, UGP2, PARP12, BCAS1, SEC23A, PLOD2, FLNB, ASAP2, SPDYC, ARAP2, FGF6, TTYH2, ZUP1, CEP120, CCSER2, ARID1A, RWDD1, TIMM23, ZMYM1, RBM12B, AGFG1, CHURC1, MAPRE1, BMPR1A, WNK1, VTI1B, DCLK1, CCDC167, SIN3A, CAMK2D, ZCRB1, RNF19A, PGBD5, TRIM28, SEC11A, SLC35D1, POLQ, MED27, ASF1A, LXN, PTBP2, CHCHD4, KIAA1217, CPLANE1, PDCD10, MAP3K20, ELP6, FRMD6, KIF4A, CDC42SE1, SLC12A2, MTSS1, POP7, CYTH2, RABGEF1, FGFR1OP2, YWHAH, MXD1, SNX22, RPL11, HEATR1, PPFIA1, HELB, RBBP7, EPRS1, CADM4, UBAP1, RLIM, UBB, MIF4GD, SDC1, NFIL3, NCK2, MYBL1, DOLK, ETFA, GCA, DNAL1, NARS1, PPP4R4, CLINT1, PLRG1, FAM177A1, PPOX, PPP4R1, CRABP2, EFNB1, SNRNP200, WDR36, CCT7, ZCCHC2, HNF1B, TP53BP1, POLR2F, BCORL1, EBF3, EPC2, PHF12
